Gene lists read by software from the paper's tables and supplementary files (Rummagene). Names were converted to human gene symbols, whatever the organism studied; row order is not kept.

Genes (15): CSF1, CSF2, GDF15, IL10, IL11, IL15, IL18, IL1B, IL6, LIF, PRL, TGFB1, TGFB2, TGFB3, TNFSF12
Column: v1.xml-Table_I-Size

Genes (16): CCL3, CCL4, CCL5, CCL7, CCN2, CX3CL1, CXCL1, CXCL8, EGF, FGF2, HBEGF, HGF, PDGFA, PROK1, TGFA, VEGFA
Column: v1.xml-Table_II-Size

Genes (22): ACOD1, AFP, COCH, CRH, DKK1, HOXA10, HOXA11, IGF1, IGF2, IGFBP1, IGFBP3, INS, ISG15, LEP, LPAR3, MUC1, OVGP1, PAEP, PTGS2, SELL, SPP1, TRO
Column: v1.xml-Table_III-Size

Paper: PMC3110648
